Source: Rummagene, which extracts columns of genes from supplementary tables. Genes are given as human symbols even where the study used another organism, and not in the table's order.

Genes (11): HDAC8 HDAC2 HDAC10 HDAC6 HDAC11 HDAC7 HDAC3 HDAC5 HDAC4 HDAC1 HDAC9
Column: or-49-03-08496.nxml--HDAC
Caption: contribute to carcinogenesis by altering gene expression through the deacetylation of different histone residues (**Table III**)  Effects of HDACs on carcinogenesisHDAC1HDAC2HDAC3HDAC4HDAC5HDAC6HDAC7HDAC8HDAC9HDAC10HDAC11SIRT1, SIRT2, SIRT3, SIRT6 and SIRT7

Paper: PMC9942256
